Paper: PMC9981729 (part 1 of 2)
Source: Rummagene, which extracts columns of genes from supplementary tables. Genes are given as human symbols even where the study used another organism, and not in the table's order.

Column: 41598_2023_30603_MOESM4_ESM.pdf-0-UMAP2_49
Caption: markers such as the chloride voltage-gated channel Kb (CLCNKB), the vacuolar ATPase subunit G3 (ATP6V**1**)  Supplementary Figures
Genes (67): ACTC1 AHSP BPIFB1 C1QA C1QC C7 CA4 CALML3 CCL19 CCL20 CD37 CD79A CDC20B CFD CNNM2 COL1A2 COL3A1 CPA3 CRIP1 CTSV CXCL12 CXCL2 DCN DEFB121 DMKN ERBB4 FCER1A FCN3 FMO2 FTL GJA4 GPC5 HBA1 HBA2 HBG1 HBM HMGB2 IGFBP5 IL1B IL6 KRT1 KRT16 KRT5 KRTDAP LAMA2 LUM LYZ MDK MT1A MYL11 NHERF2 NKG7 NNAT PDGFRA PRELP PRSS16 RHEX S100A2 SELE SFTPC SLC12A1 SLC26A7 SPARC TMEM100 TPM2 TPSAB1 TSPAN1

Column: 41598_2023_30603_MOESM2_ESM.xlsx-Sheet1-Tissue_of_origin
Caption: detail, we integrated all five whole-tissue datasets and observed a distinct ionocyte cluster expressing FOXI**1**  Supplementary Information 2
Genes (30): ATP6V0A4 ATP6V0B ATP6V1A ATP6V1B1 ATP6V1H CA12 CAMTA1 CD9 DSG2 FOXI1 GNA11 GNAS ITPR2 KIT KRT7 LMO7 MYO6 NEDD4L PKM PLEKHB2 PPARGC1A RCAN2 SCNN1A SH2D4A SH3BP4 ST14 STAC2 TFCP2L1 TLE1 TLE5

Column: 41598_2023_30603_MOESM2_ESM.xlsx-Sheet1-Unnamed_2
Caption: detail, we integrated all five whole-tissue datasets and observed a distinct ionocyte cluster expressing FOXI**1**  Supplementary Information 2
Genes (37): AMPD3 ANXA4 ATP6V0D2 ATP6V1C2 CAPN2 CCNI CDH1 CFTR CLCNKA CLCNKB CLNK DGKI DMRT2 DSP FOXP1 HEPACAM2 IMPA2 KIF1B MSI2 MTSS1 NCOA7 NPEPPS PLCG2 PNPLA8 RALA RICTOR SCIN SEMA3C SLC38A1 SLC43A2 SNTB1 STAP1 TBC1D1 TMEM51 UBL3 YWHAZ ZBTB20

Column: 41598_2023_30603_MOESM2_ESM.xlsx-Sheet1-Unnamed_3
Caption: detail, we integrated all five whole-tissue datasets and observed a distinct ionocyte cluster expressing FOXI**1**  Supplementary Information 2
Genes (7): GPD1L HIPK2 SAV1 SLC25A39 TBC1D4 TMPRSS2 TSPAN14

Column: 41598_2023_30603_MOESM2_ESM.xlsx-Sheet1-Unnamed_4
Caption: detail, we integrated all five whole-tissue datasets and observed a distinct ionocyte cluster expressing FOXI**1**  Supplementary Information 2
Genes (10): ARHGEF28 ATL2 EPCAM FAM3B KIF13B PLCB4 RERE SHROOM3 STK39 WFDC2

Column: 41598_2023_30603_MOESM2_ESM.xlsx-Sheet1-Unnamed_5
Caption: detail, we integrated all five whole-tissue datasets and observed a distinct ionocyte cluster expressing FOXI**1**  Supplementary Information 2
Genes (11): ACAT1 ARHGAP18 CAMK2N1 ESRRG GLUD1 GOT1 IQGAP2 JADE1 MAGI1 MAP1LC3A MPC1

Column: 41598_2023_30603_MOESM2_ESM.xlsx-Sheet1-Unnamed_6
Caption: detail, we integrated all five whole-tissue datasets and observed a distinct ionocyte cluster expressing FOXI**1**  Supplementary Information 2
Genes (58): ACSL3 AKR1B1 ANKRD9 APLP2 ATP1A1 ATP1B1 ATP6V1F B3GNT2 BAG1 C18orf32 CHCHD10 CISD1 CLDN4 COX20 COX5A COX5B COX6A1 COX6B1 COX7B COX7C COX8A DDR1 EEIG1 ELF3 ESRRA GAPDH HSBP1 IDH2 KRT8 MIMS2 NARS1 NCALD NDUFA5 NDUFS2 NHSL3 OAT PGK1 PHLDA1 RAB3IP RAB40B RBM47 RRAGD SDC4 SH3YL1 SLC25A4 SLC25A5 SORBS2 SORL1 SOX4 SOX9 THBS1 TMEM123 TPI1 UQCRB UQCRH VDAC2 WDR45B WSB1

Column: 41598_2023_30603_MOESM2_ESM.xlsx-Sheet1-Unnamed_7
Caption: detail, we integrated all five whole-tissue datasets and observed a distinct ionocyte cluster expressing FOXI**1**  Supplementary Information 2
Genes (97): ACP1 AKIRIN1 ANKRD37 AP1M2 ARHGAP12 ARL4A ATP6V1G1 AUTS2 BCL7A BHLHE40 BIK BNIP3 BSPRY C1orf122 C9orf152 CD24 CD46 CLDN7 COA1 COX7A2 DDIT3 DSC2 ECHDC2 ECI1 ENC1 ENO1 EPS8L2 FAM114A1 FAM133B FAM162A FAM174B FBXO32 FHIT FKBP4 GPI GRB7 H1-0 H2BC21 HES1 HOOK1 HOOK2 ID4 IER5L ITPRID2 KRT18 MAGEF1 MAP3K13 MARCKSL1 MEIS2 MIEN1 MKRN1 MRPS26 MSMO1 MTIF3 NAA35 NDUFA1 NDUFB4 NDUFS1 NDUFV3 NGFR NHERF1 OCIAD2 PDXDC1 PHACTR4 PHB1 PRDX2 PTAR1 PTPRF RAB25 RASD1 REPIN1 ROMO1 SC5D SCOC SEC11C SERINC2 SLC25A37 SLC4A11 SMS SPINT1 SPINT2 STARD10 SYNJ2BP TACSTD2 TFAP2A TLE4 TMC4 TPD52 TRIB1 TSPAN6 TSTD1 UQCR10 UQCRC2 VDAC1 WNK2 WWC1 YWHAE

Column: 41598_2023_30603_MOESM2_ESM.xlsx-Sheet1-Unnamed_8
Caption: detail, we integrated all five whole-tissue datasets and observed a distinct ionocyte cluster expressing FOXI**1**  Supplementary Information 2
Genes (58): ADM AKAP7 ALCAM ANKRD12 AOPEP AQP3 BCL2 BLNK C6orf132 CBR1 CLDN1 CXADR DHRS3 DST GADD45A GCLC GOLM1 GPBP1 IGF1 IRF6 IRS2 KIAA1217 KIF5B KLK11 LDHB MACROH2A1 METRNL MT-CO1 MT-CO2 MT-CO3 MT-ND4 MUC1 MUC20 MXD1 NFE2L2 NUPR1 PAWR PKP2 PPP1R14B PRKAG2 PRRC2B RAP2B RARRES2 RB1CC1 RBP1 S100A6 SDCBP2 SQSTM1 TACC2 TMEM61 TRIM47 TRIM8 TWF1 VEZF1 VMP1 WLS ZNF217 ZNF292

Column: 41598_2023_30603_MOESM2_ESM.xlsx-Sheet1-Unnamed_9
Caption: detail, we integrated all five whole-tissue datasets and observed a distinct ionocyte cluster expressing FOXI**1**  Supplementary Information 2
Genes (27): ATP6AP2 BAALC C12orf75 CASZ1 CELF2 EZR FAM24B GPSM2 GYG1 HLA-B ITIH5 ITSN2 KIAA0040 LGALS3 MACF1 MAL MAP3K8 OXCT1 PACRG PARVB PHLDB2 PTGER3 SERPINB1 STK17A VAPA WDR1 ZNF644

Column: 41598_2023_30603_MOESM2_ESM.xlsx-Sheet1-Unnamed_10
Caption: detail, we integrated all five whole-tissue datasets and observed a distinct ionocyte cluster expressing FOXI**1**  Supplementary Information 2
Genes (24): ATP9A BACE2 CCDC50 ECE1 IGFBP5 IL18 KIDINS220 LGR4 LIMA1 MACC1 MAN2A1 MOB1B MPZL1 MT-ND1 MT-ND2 MT-ND3 MT-ND6 MTUS1 MYO10 NFAT5 PSME4 RNF152 SCRN1 VPS37B

Column: 41598_2023_30603_MOESM2_ESM.xlsx-Sheet1-Unnamed_11
Caption: detail, we integrated all five whole-tissue datasets and observed a distinct ionocyte cluster expressing FOXI**1**  Supplementary Information 2
Genes (16): APP CGNL1 COBLL1 CPEB4 EFHD1 EHF ERRFI1 HEXIM1 IVNS1ABP LDHA OSBPL1A PPIA SLC25A3 TP53INP2 TRAF4 USP53

Column: 41598_2023_30603_MOESM2_ESM.xlsx-Sheet1-Unnamed_12
Caption: detail, we integrated all five whole-tissue datasets and observed a distinct ionocyte cluster expressing FOXI**1**  Supplementary Information 2
Genes (16): CAB39L FBXO34 FNBP1L GALNT7 GLCCI1 HSPA1B MBOAT2 MKLN1 NEBL NPTN RSRP1 SGSM2 SREBF1 TMEM181 TRIM2 VEGFA

Column: 41598_2023_30603_MOESM2_ESM.xlsx-Sheet1-Unnamed_13
Caption: detail, we integrated all five whole-tissue datasets and observed a distinct ionocyte cluster expressing FOXI**1**  Supplementary Information 2
Genes (47): ANP32A BBX CTBP2 DLG1 EPS8 FRK GADD45G GAREM1 GPRC5B GPT2 GSE1 GSPT1 KCNMA1 KDM3A KMT5B LPGAT1 MEGF9 NEURL1 NF1 PALLD PDE1C PPP1R12B PRDM2 PSD3 PTPN2 RALGPS1 RALGPS2 SACM1L SCAI SEPTIN9 SHTN1 SLC2A12 SLC35F3 SMAD1 SMAD2 SMAP1 SREBF2 STK24 SYT17 TBC1D14 THRB TOX3 TSPAN5 UBR3 ULK1 USP3 ZFHX3

Column: 41598_2023_30603_MOESM2_ESM.xlsx-Sheet1-Unnamed_14
Caption: detail, we integrated all five whole-tissue datasets and observed a distinct ionocyte cluster expressing FOXI**1**  Supplementary Information 2
Genes (14): ATP6V1D DNAJC3 FMNL2 GABARAPL1 GMPR HERPUD1 MRPS5 PDHX PSEN2 SERGEF SNCA STRBP TMCO4 ZFAND6

Column: 41598_2023_30603_MOESM2_ESM.xlsx-Sheet1-Unnamed_15
Caption: detail, we integrated all five whole-tissue datasets and observed a distinct ionocyte cluster expressing FOXI**1**  Supplementary Information 2
Genes (12): ABCA5 ABHD3 AMFR HADHB ITGA6 LITAF PPP2R5A PRKAA2 RAP1GAP RTN4 SLC26A7 TMEM213

Column: 41598_2023_30603_MOESM2_ESM.xlsx-Sheet1-Unnamed_16
Caption: detail, we integrated all five whole-tissue datasets and observed a distinct ionocyte cluster expressing FOXI**1**  Supplementary Information 2
Genes (58): ACO2 ADI1 ALDOA ANXA3 ARL6IP5 ATP5F1A ATP5F1B ATP5F1D ATP5MC3 ATP5MG ATP5MJ ATP5PD ATP6V1E1 ATPAF1 AURKAIP1 CALM2 CHMP4B CKB COX4I1 COX7A1 COXFA4 CYC1 CYCS DHRS7 EFNA1 GHITM GRAMD2B HIBADH HIGD1A HIGD2A MAP1LC3B MPC2 MRPL41 NAMPT NDUFB2 NDUFB5 NDUFB9 NDUFS8 NDUFV2 NIPSNAP2 PARD6B PLEKHJ1 PPDPF PRDX5 RAB11FIP1 RETREG1 SDHA SDHD SINHCAF STARD7 SUCLG1 TM7SF2 TSPO UGP2 UQCRC1 UQCRFS1 ZFYVE21 ZG16B

Column: 41598_2023_30603_MOESM2_ESM.xlsx-Sheet1-Unnamed_17
Caption: detail, we integrated all five whole-tissue datasets and observed a distinct ionocyte cluster expressing FOXI**1**  Supplementary Information 2
Genes (249): AARS1 ABHD11 ABHD12 ACADM ACYP1 AFG3L2 AGL ANAPC15 ANAPC16 ANKRD36C ANKRD54 APEH APIP APOO ATAD1 ATF3 ATG101 ATP5F1C ATP5ME ATP5MF ATP5MK ATP5PF ATP6AP1 ATPAF2 AUH BANF1 BEX2 BEX4 BICDL2 C15orf61 C17orf75 C2orf68 C6orf136 CADM1 CCDC57 CD82 CEBPZOS CHCHD2 CHCHD6 CHCHD7 CHKA CHLSN CHMP2A CHMP4C CIB1 CISD2 CLDN3 CMPK1 CMTM7 CMTM8 CNPY2 COASY COMMD3 COMT COPE COPS7A COQ9 COX17 CSTF3 CUEDC2 CUTA CXCR4 DCAKD DCXR DDRGK1 DNAJB2 DNAJB6 DPY30 DYNLRB1 DYNLT1 EEF1E1 EIF1B EIPR1 ELOF1 EPB41L5 EPHX2 ERBB2 ETFRF1 ETV1 FAM177A1 FAM3A FGGY FMO5 FXYD3 GABARAPL2 GADD45B GLO1 GPM6B GRHPR GSTZ1 GTF3C6 HAGH HCCS HDDC2 HINT2 HINT3 HSPA2 HSPA9 ICA1 IDH3A IFT27 IL20RA ISCA2 ISOC1 JUN KIF9 LAMP2 LAMTOR5 LDLRAD4 LIMCH1 LPIN3 LRCH4 MCRIP2 MDH1 MDH2 MICOS13 MIF MLF2 MNAT1 MORN2 MPDU1 MRPL14 MRPL15 MRPL21 MRPL28 MRPL33 MRPL34 MRPL42 MRPS15 MRPS18A MRPS35 MTARC2 MTERF2 NAXE NDFIP1 NDRG2 NDUFA13 NDUFA3 NDUFA7 NDUFA8 NDUFA9 NDUFAB1 NDUFB1 NDUFB3 NDUFB6 NDUFB7 NDUFC2 NDUFS3 NDUFS4 NDUFS5 NDUFS6 NECAB3 NFU1 NFYC NR4A1 NUDT16L1 OCIAD1 ORMDL1 P4HTM PAF1 PAPSS1 PCBD1 PDE4B PFDN6 PIGP PLEKHB1 PLIN5 PNKD POP5 PPA2 PPP1R11 PPP1R16A PPP1R9A PRDX3 PRPSAP1 PSENEN PSMC5 PTGES2 PTS QSOX1 RAB17 RABGGTA RASSF7 RBBP7 RBM7 RCHY1 REEP5 REXO2 RHBDD2 RIC3 RNF5 RTN3 RUNX1 SARAF SCAND1 SCGB2A1 SDHC SELENBP1 SELENOK SKP1 SLC16A11 SLC25A11 SLC39A6 SLIRP SMIM10L1 SMIM22 SNX4 SPAG7 SPRING1 SRP9 SSU72 STXBP2 SUCLA2 SVIP TAX1BP1 TECR TENT5A TEX264 THNSL2 TIMM17A TIMM22 TMED10 TMED4 TMEM134 TMEM14B TMEM230 TMEM59 TMEM9B TMX2 TRPT1 TUBB4B TUFM TZMP1 UBA3 UQCR11 VAMP2 VAMP8 VMA22 VPS29 VTI1B WBP2 XBP1 ZBED11 ZFPL1 ZNF428 ZNF672 ZNF827 ZNG1A ZSWIM7

Column: 41598_2023_30603_MOESM2_ESM.xlsx-Sheet1-Unnamed_18
Caption: detail, we integrated all five whole-tissue datasets and observed a distinct ionocyte cluster expressing FOXI**1**  Supplementary Information 2
Genes (192): ACOX1 ACTG1 AHNAK2 AIMP1 AKAP9 AMN ANK2 ANKRD65 ARHGAP35 ARID3A ASCL3 ATG4B ATP7A ATRX BAZ2B BRD3 BRD4 BROX BRWD1 BSND BTG2 C11orf16 C5orf24 CACNB3 CANX CARD19 CBFA2T2 CCDC186 CCDC6 CCNB1IP1 CCPG1 CCT2 CD2AP CDC50B CDKAL1 CDKN1C CENPC CEP20 CHD7 CMYA5 CNOT7 COPB2 CSNK1A1 CSNK2A1 CTNNA1 CUX1 DARS1 DBN1 DDX6 DSTN DYNC1LI2 EEF2 EIF2AK1 EIF4E ELMO2 EYA2 FAM117A FEM1B FHL2 FNIP1 GABRB2 GID8 GOLGA4 H3-3B HAUS3 HDAC1 HES6 HMGB3 HMGN1 HNRNPC HNRNPH2 HNRNPUL1 HSPB1 ID3 ILF2 IP6K2 IQGAP1 IRF2BPL JUND KAT6A KAZN KIAA0232 KITLG KLHL23 KMT2C KMT2E KTN1 LYPLA1 MAF MAP7 MAPK13 MARVELD3 MGAT5 MGST1 MISP MPST MRPS10 MTHFD2L MUC16 N4BP2L2 NAP1L4 NARF NIPSNAP1 NR2F6 NUP50 ORC4 PABPC1 PABPN1 PAIP1 PBRM1 PCM1 PCMTD1 PDZD8 PERP PFKP PFN2 PHIP PIM3 PJA2 PKP3 PLEKHF2 PLPP2 PNISR POLR1D POLR2B PPP2R1A PROX1 PTK2 PTPN13 RAD23B RASSF6 RBBP4 RBM6 RBPJ REST RIPK4 RNMT RPAIN RRM2B SBNO1 SCARB2 SCD SCD5 SCNN1B SF3B1 SFXN1 SGPL1 SHMT2 SIX1 SLC38A2 SMAD4 SMARCC1 SMARCC2 SMIM14 SNRPN SOS1 SRGAP1 ST13 STAU1 STIP1 SUCO SUGP2 SUN1 SUZ12 SYF2 SYNE2 TFG TMEM106B TMPRSS13 TMTC3 TNPO1 TNRC6B TOM1 TST TTC39C TUBB2B UBAC1 UBAP2L UPF3A USP34 VEGFB VPS13A VPS35 XRCC5 YTHDC1 ZBTB44 ZMYM2 ZNF503 ZNF638 ZNF664 ZNF750 ZNF91

Column: 41598_2023_30603_MOESM2_ESM.xlsx-Sheet1-Unnamed_19
Caption: detail, we integrated all five whole-tissue datasets and observed a distinct ionocyte cluster expressing FOXI**1**  Supplementary Information 2
Genes (55): ARL5A B2M C9orf78 CAST CCNG1 CFL2 COCH COMTD1 CSTB CTTNBP2 DLD DYNLT3 EIF1 EIF4A2 ETS2 FTH1 FYB2 GTF2IRD2B H2AZ2 HBP1 HLA-A HLA-C IAH1 IFIT1 IFIT3 IL6R IRF1 ITPKC MAFK MED24 MMP24OS NFIC NRIP3 OPTN PHYH PIM1 PLAAT4 PLCXD2 PMAIP1 POLD4 PPP1R15A PSMB8 PSMD9 RETREG2 RIPK2 RNF11 RRAGC SLC25A6 STXBP6 THEMIS2 TNFAIP3 TNFRSF12A TP53I3 TSPYL1 UBE2B

Column: 41598_2023_30603_MOESM2_ESM.xlsx-Sheet1-Unnamed_20
Caption: detail, we integrated all five whole-tissue datasets and observed a distinct ionocyte cluster expressing FOXI**1**  Supplementary Information 2
Genes (57): ABCC4 ACTR3 ANKRD29 ANXA11 AQP6 ATP6V1G3 CA8 CAPZB CCDC68 CLIP1 COL9A2 COX7A2L CYTH1 EFEMP1 EML4 ERP27 FAM107B FAM110B GAS6 GNAQ GNPNAT1 ITGAV JAK1 KCTD12 LIMS1 LRRFIP2 MAP3K3 MAP3K5 MBOAT1 MFSD6 MRPL1 NFKB1 NNT NPC1 OCLN OGDHL PDLIM5 PICALM PLLP RAP1B RELB RHBG RHCG SDC2 SGMS2 SOAT1 SPARCL1 SYT10 UHMK1 WBP1L WDR72 YAF2 YWHAQ ZBTB43 ZDHHC3 ZMPSTE24 ZSWIM6

Column: 41598_2023_30603_MOESM2_ESM.xlsx-Sheet1-Unnamed_21
Caption: detail, we integrated all five whole-tissue datasets and observed a distinct ionocyte cluster expressing FOXI**1**  Supplementary Information 2
Genes (51): AHNAK AK3 ARL5B B4GALT5 BBC3 BCL2L11 CAPNS1 CCNG2 CDKN1A CHD2 DAAM1 EEF1A1 EIF4B EIF4G2 FAM168B FAM43A FNBP4 FOSL2 HADHA HP1BP3 ITGA2 JUP KLF3 KMT2A KPNB1 LPIN1 MAL2 MARCKS MED13 MET MGAT4B MT-ATP6 MT-CYB MT-ND4L MT-ND5 NAP1L1 NPM1 PAFAH1B2 PKIB PTP4A2 RPL37A RPS27 RPSA2 SLFN5 SPTBN1 TES TMEM165 TNRC6A TPGS2 UBALD2 UBE2H

Column: 41598_2023_30603_MOESM2_ESM.xlsx-Sheet1-Unnamed_22
Caption: detail, we integrated all five whole-tissue datasets and observed a distinct ionocyte cluster expressing FOXI**1**  Supplementary Information 2
Genes (99): ACADSB ACSL1 AK4 AKR1C2 ANK3 AQP5 ARFGAP3 ARFGEF2 ARFGEF3 ARHGAP5 ATP2A3 AZGP1 BCL6 BTF3L4 CBX4 CCDC14 CD164 CDK2AP1 CHMP3 CILK1 CIPC DHCR7 DHX32 DLG3 DNAJC4 EGLN3 ELAPOR1 EPB41L4B EPHB3 ERBB3 ETV6 FAM13A FBXL20 FDFT1 FGFR2 FOXC1 FRMD4B GALNT3 GDE1 GFPT1 GOT2 H4C3 HACD3 HEBP2 HINT1 IDH1 IGF2BP2 IRX2 KCTD1 KLF5 KRT19 KRTCAP3 LIPH LLGL2 LMO4 LRATD1 MAP3K1 MB MDK NDUFC1 NT5DC2 OSBPL2 OTX1 PDK1 PDLIM4 PHPT1 PLK2 POLR2H PRSS22 PRSS8 PYGB PYURF RAB5A RHOV RHPN2 RPRD1A SAT2 SERTAD4 SH3BGRL2 SLC12A2 SLC25A36 SLC4A7 SLC6A8 SMARCA4 SMARCD2 SRSF9 SUDS3 TAB2 TC2N TJP3 TMA7 TMEM9 TNFRSF21 TOMM20 TPD52L1 TSPAN13 WASL ZKSCAN1 ZNF652

Column: 41598_2023_30603_MOESM2_ESM.xlsx-Sheet1-Unnamed_23
Caption: detail, we integrated all five whole-tissue datasets and observed a distinct ionocyte cluster expressing FOXI**1**  Supplementary Information 2
Genes (70): ABHD2 ADGRF1 ANKRD10 ARID1B ARIH1 BRWD3 CAMK1D CARMIL1 CDA CDC42BPB CMTM4 CRYBG3 DENR EGFR EGR1 ELF2 ERO1A FAM3C FAR1 FBXW11 FOXN3 GIGYF2 GRHL2 HECTD1 JARID2 KCNK1 KDM7A LNPEP LPP MAGI3 METAP1 MINDY2 MPPED2 MTHFD1L MYO5B NAV2 NHLRC2 NRDC NUMB OXR1 PACS1 PHKB PPM1L RALGAPA2 RARB RBFOX2 RNF217 SBF2 SEMA3F SINHCAF SIPA1L2 SLC16A7 SMARCA2 SMG7 SPPL3 SPTAN1 ST6GAL1 STIM2 STRN TBL1XR1 TCF3 TULP4 UBA6 USP22 USP9X WWP1 ZDHHC13 ZNF431 ZNF654 ZRANB2

Column: 41598_2023_30603_MOESM2_ESM.xlsx-Sheet1-Unnamed_24
Caption: detail, we integrated all five whole-tissue datasets and observed a distinct ionocyte cluster expressing FOXI**1**  Supplementary Information 2
Genes (51): ACTR3C ANKH ARSJ BSG CACUL1 CPT1A CRTC1 CUEDC1 CYRIB DDX5 DMKN DNM1L ELF1 ENOX2 EXOSC7 FAM135A FUBP3 GPATCH8 IQCK IRS1 JMJD1C KIF21A KLF6 MAB21L3 MBP MOB3B N4BP1 NCOR1 NTN1 PITPNB PXK RACGAP1 RALGAPA1 RGL3 RIMKLB RIN2 SIMC1 SLC37A1 SPIRE2 SRSF5 ST7 STK33 SYK TFEB TFRC TMEM117 TOP6BL UBAC2 USO1 VAV2 ZFX

Column: 41598_2023_30603_MOESM2_ESM.xlsx-Sheet1-Unnamed_25
Caption: detail, we integrated all five whole-tissue datasets and observed a distinct ionocyte cluster expressing FOXI**1**  Supplementary Information 2
Genes (52): ADIPOR2 ARIH2 BARX2 CHP1 CKMT2 CLDN8 CLYBL CPEB3 DAB2IP DMD DOCK1 DTNB EFNA5 ENTREP1 FAM120B GPD2 GRB14 GTF2F2 HSPA1A ITPR1 KDM6A LENG8 MAPRE3 MPHOSPH6 NOS1AP PEX7 PHLPP1 PLAG1 PLEKHH1 PLOD2 PPFIBP2 PRLR PTPRK RAPGEF2 RCAN3 SCML1 SESTD1 SHANK2 SPIRE1 ST3GAL1 ST3GAL6 STX8 SYCP2 THSD4 TLE2 TMEM116 TMEM87A TSPAN8 TTC1 UBE2E1 UCHL3 UGT8

Column: 41598_2023_30603_MOESM2_ESM.xlsx-Sheet1-Unnamed_26
Caption: detail, we integrated all five whole-tissue datasets and observed a distinct ionocyte cluster expressing FOXI**1**  Supplementary Information 2
Genes (53): A1BG AKR1C1 ALKBH7 ARL6IP1 ATP5F1E ATP5MC1 ATP5PO ATP6V0E2 BOLA3 C1orf115 CA2 CD44 CD59 CITED4 CNN3 CTSD CYSTM1 DTD1 ECHDC3 HNMT IER3 INSR ISCU ITGB8 LDLR MAFF MICOS10 MUCL1 NDUFA6 NDUFB10 NDUFS7 NDUFV1 NFKBIZ NINJ1 PINK1 PIP PPM1A PRKAR1A RAB11A RAB9A RNF144B ROGDI RWDD4 S100A1 SAT1 SH3RF1 SLPI SOD2 SQLE TJP2 TSC22D4 TUSC1 ZC3H12A

Column: 41598_2023_30603_MOESM2_ESM.xlsx-Sheet1-Unnamed_27
Caption: detail, we integrated all five whole-tissue datasets and observed a distinct ionocyte cluster expressing FOXI**1**  Supplementary Information 2
Genes (850): AAMDC AAMP AARD AASDHPPT ABHD14B ABHD17C ABHD5 ACAD8 ACADS ACAT2 ACOT13 ACSS2 ACTR3B ADCY8 ADIPOR1 ADORA1 AFDN AFMID AGFG2 AIF1L AK1 AK6 AK9 AKAP1 AKAP19 AKIRIN2 ALDH18A1 ALDH1L1 ALDH6A1 ALDH9A1 ALDOC ALKBH5 AMD1 AMN1 ANAPC11 ANAPC13 ANAPC2 ANKMY2 ANO1 ANTKMT ARAF AREG ARF1 ARFIP2 ARHGAP26 ARHGEF10L ARHGEF5 ARHGEF9 ARL1 ARL16 ARRDC3 ARSD ARV1 ASB8 ASCL2 ASRGL1 ATG4D ATP13A4 ATP5MC2 ATP5PB ATP6V0C ATP6V0E1 B3GNT5 B4GALT3 BAD BAMBI BCAR1 BCAR3 BCKDHA BCKDHB BDH1 BDH2 BEX3 BMPR1A BORCS8 BTBD3 C11orf71 C15orf40 C1orf56 C20orf96 C2orf69 C3orf70 C5orf46 CA6 CADM4 CALB2 CALML5 CAMSAP3 CAPN3 CARD19 CBR3 CC2D1A CCDC107 CCDC117 CCDC24 CCDC28A CCDC71L CCDC91 CCHCR1 CCL28 CCSER1 CD14 CD163L1 CD164L2 CDC42EP5 CDC42SE1 CDH19 CDKL3 CDS1 CEACAM1 CEBPB CEMIP2 CENATAC CENPV CEP85L CETN2 CFAP68 CHDH CHI3L1 CHI3L2 CHID1 CHPT1 CHRM3 CIAO2A CITED2 CKMT1A CKMT1B CKS1B CLDN10 CLDND2 CLEC11A CLIC6 CMC2 CNGA1 COA3 COA5 COA6 COBL COMMD1 COPG1 COPS9 COPZ1 COQ10B COQ3 COX14 COX6C CPTP CRACR2B CRADD CREB3L4 CREBZF CRELD1 CRIPT CRISP3 CRISPLD1 CRYL1 CSAD CSKMT CSRP1 CTSF CXCL2 CYB5R2 CYP4X1 DBI DCD DCTN6 DCTPP1 DDAH1 DECR1 DEGS2 DENND1B DEPTOR DERA DERL2 DGCR6L DGKZ DHRS1 DHRS11 DHRS4 DHX30 DIMT1 DLX5 DMAC1 DNAJA2 DNAJC1 DNAJC17 DNAJC19 DNAJC25 DNAJC30 DNAL4 DNER DNPH1 DOCK7 DPM3 DRAM2 DTNA DUSP14 DUSP6 DYNC1I1 EBAG9 EBP ECH1 ECHS1 EFHC1 EFNA4 EIF2B5 ELF5 ELL2 ELOB ELOC EMC2 EMC7 EMC9 EMG1 EN1 ENOPH1 ENOSF1 ENPP4 ENTPD6 EPHA2 EPHA7 EPHX4 ERG28 ERH ERLIN2 ETFA ETFB ETHE1 EVA1A EXOSC4 EXTL1 F5 FABP7 FAHD2A FAHD2B FAM110A FAM174A FAM221A FAM229B FAM3D FANCL FBP1 FBXO2 FBXO44 FBXW2 FDX2 FGF13 FGF2 FH FKBP2 FKBP8 FLAD1 FLYWCH2 FMNL1 FOS FOSB FRZB FSCN1 FUCA1 FUNDC1 FUOM FXN FZD1 FZD7 GADD45GIP1 GALE GAMT GANC GAREM1 GAS2L1 GCA GCAT GCDH GCHFR GCNT2 GET1 GFER GGT6 GJC3 GK5 GLRB GLS GLYATL2 GMDS GNG7 GNPTAB GOLGA7 GOLGA8A GOLGA8B GON7 GPN3 GPR12 GPR160 GPR37 GPX4 GRAMD1A GRHL1 GRIA2 GRIA4 GRPEL1 GRSF1 GSAP GSTA3 GSTA4 GSTK1 GSTO2 GTF2A2 GTF2H4 GTF2H5 GUCY1A1 H2AJ H2BC15 HDDC3 HDHD2 HDHD3 HDHD5 HEATR5A HEXB HIBCH HID1 HIF1A HIP1R HMG20B HMGCS2 HMGN3 HOMER2 HOXA5 HOXA7 HOXC10 HOXC9 HPGD HPRT1 HPS5 HSBP1L1 HSD11B1L HSD17B4 HSD17B8 HSPE1 IDH3G IDI1 IER2 IFT172 IL17RC IL17RE IMMP1L IMP4 ING2 INO80C INSIG1 ISCA1 ISOC2 ITFG1 ITGBL1 ITM2A ITPRID1 JAGN1 JMJD6 JUNB KANK1 KBTBD3 KCNK15 KCNK5 KCNN4 KCTD9 KGD4 KIN KLHDC9 KRT15 KRT23 LAGE3 LAMTOR2 LAMTOR3 LCN2 LDHD LENG9 LETMD1 LHFPL7 LMF1 LRATD2 LRIG1 LRP6 LRPAP1 LRRC26 LRRC8D LSM4 LTF LYRM1 LYSET MACROD1 MAFB MALSU1 MAPKAP1 MCFD2 MCOLN1 MECR MED11 MELTF MESP1 METRN MFAP3L MFF MGST3 MIA MIOS MKKS MLPH MLX MMAB MMUT MOCS2 MPLKIP MRAS MRFAP1 MRFAP1L1 MRPL12 MRPL13 MRPL2 MRPL20 MRPL24 MRPL27 MRPL35 MRPL38 MRPL40 MRPL43 MRPL48 MRPL51 MRPL52 MRPL53 MRPL54 MRPL55 MRPL57 MRPS22 MRPS25 MRPS28 MRPS33 MRPS34 MRPS7 MRS2 MSANTD4 MSMB MTCH1 MTERF4 MTFR1L MTLN MTMR12 MTRES1 MTX1 MTX2 MTX3 MUC15 MUC7 MYBPC1 MYEF2 MYO5C NANS NAPA NBEA NCBP2AS2 NDUFA10 NDUFA11 NDUFA12 NDUFA2 NDUFAF3 NDUFAF4 NDUFAF8 NDUFB11 NDUFB8 NECTIN4 NFIB NFIX NFS1 NGRN NIPAL3 NIT1 NME4 NME5 NMNAT3 NMRAL1 NMT1 NOL3 NOSTRIN NOXA1 NPY1R NR4A2 NRG2 NSMCE4A NT5C2 NTMT1 NUCB2 NUDT22 NUDT6 NUDT8 NUS1 OBP2B OFD1 OGFRL1 OLIG1 OPA3 OPRPN ORMDL3 OSER1 OXGR1 PACSIN2 PACSIN3 PADI2 PAK4 PALMD PCCB PCGF5 PCP2 PCYT2 PDCD4 PDE5A PDE9A PDGFC PDHA1 PDK3 PDLIM3 PDXK PDZK1IP1 PEBP1 PEG10 PET100 PET117 PEX19 PEX2 PFKFB3 PFKM PGCKA1 PGP PGRMC1 PHF7 PHGDH PICK1 PIGH PIGR PIGZ PIK3CB PIP5K1B PKIG PLA2R1 PLB1 PLCB1 PLOD1 PLPP2 PMF1 PNPLA2 PNPLA4 PODXL2 POLR1G POLR2C POLR2F POLR2I POLR2J POLR2K POLR3K POMC PON2 PON3 POP7 PPA1 PPM1B PPP1CB PPP1R1B PPP1R35 PPP1R36 PPP1R37 PPP1R3C PPP2R1B PPP2R3A PRADC1 PRKAR2B PROM1 PRR13 PRR4 PRRG2 PRSS21 PSMD5 PSME3 PTER PTGR1 PTH2R PTPMT1 PTPN18 PTRHD1 PUF60 PUSL1 QDPR RAB21 RAB27B RAB29 RAB3A RABEP1 RAC3 RAP1GAP2 RASSF10 RASSF4 RBM41 RDH11 RDH13 REPS1 RERG REX1BD RGS2 RHOBTB3 RHOU RIMS1 RIPOR2 RMDN3 RNF114 RNF128 RNF130 RNF14 RNF145 RNPC3 ROPN1 ROPN1B RPA3 RPN1 RPUSD3 RTN2 S100B SAA1 SAA2 SAP18 SAP30 SBSPON SCGB1D2 SCGB2A2 SCGB3A1 SCRG1 SCRN2 SDF2L1 SDHAF3 SDHB SDR39U1 SEC23B SECISBP2L SELENOH SELENOS SELENOT SEMA3G SEPHS2 SERAC1 SERHL2 SERP1 SERPINA3 SERTAD3 SETD9 SFMBT2 SFRP1 SFT2D1 SFXN4 SGCE SGK1 SGSM3 SHISA4 SHMT1 SIKE1 SIPA1 SIRT3 SLC11A2 SLC13A2 SLC14A1 SLC18B1 SLC1A5 SLC22A4 SLC25A1 SLC25A12 SLC25A33 SLC25A45 SLC26A2 SLC27A5 SLC2A4 SLC31A1 SLC31A2 SLC33A2 SLC35A1 SLC35B2 SLC37A3 SLC39A11 SLC39A7 SLC39A8 SLC44A3 SLC60A1 SLC66A2 SLC67A1 SLC6A14 SLC9A1 SMCO4 SMDT1 SMG9 SMIM1 SMIM19 SMIM26 SMIM30 SMIM7 SMIM8 SNORC SNRNP25 SNRNP27 SNRPE SNU13 SNX25 SNX8 SOCS6 SORT1 SOSTDC1 SOX10 SOX15 SOX8 SPAG16 SPATA13 SPATS2L SPCS1 SPCS2 SPDEF SPRYD7 SPTSSA SPTSSB SRA1 SSNA1 ST3GAL4 STAT3 STK32A STMP1 STOX2 STRADB STRN3 STX12 SUCLG2 SUMF1 SURF1 SURF2 SYAP1 SYCE1L SYNE4 SYNGR1 SYNM SYT7 TACO1 TARBP1 TBC1D8 TBC1D9 TBX3 TCEA3 TCF7 TDP2 TENT5C TESC TEX2 TFAP2B TFAP2C THAP4 THEM6 TIMM10 TIMM50 TLR5 TM4SF18 TMA16 TMBIM6 TMCO1 TMED1 TMED3 TMEM11 TMEM128 TMEM141 TMEM147 TMEM14C TMEM161B TMEM192 TMEM205 TMEM219 TMEM220 TMEM223 TMEM243 TMEM245 TMEM25 TMEM256 TMEM265 TMEM267 TMEM47 TMEM63A TMEM8B TMX4 TNS4 TOB1 TOM1L1 TOMM40 TOMM6 TP53I13 TPCN1 TRAP1 TRAPPC12 TRAPPC3 TRAPPC5 TRAPPC6A TRDN TRPS1 TRPV4 TSC22D1 TSLIG1 TSR2 TTC32 TTYH1 TUBA4A TUSC2 TVP23B TXN2 UBE2E3 UBL5 UBL7 UBXN2A UCP2 UNC50 UQCC3 UQCC5 UQCC6 UQCRQ URGCP UROD USP13 VPS28 VPS9D1 VSIG10L VTCN1 WWP2 XAB2 XTBD1 YAE1 YBX2 ZCCHC17 ZCCHC2 ZDHHC4 ZFAND1 ZFP36 ZFTRAF1 ZFYVE19 ZMAT5 ZNF296 ZNF302 ZNF444 ZNF462 ZNF576 ZNF585A ZNF593 ZNF608 ZNF76 ZNF875 ZNRD2
